Source: Rummagene, which extracts columns of genes from supplementary tables. Genes are given as human symbols even where the study used another organism, and not in the table's order.

Genes (6): FOXO3, GAPDH, IL18, IRAK1, NLRP3, TRAF6
Column: nutrients-09-01370.nxml--Gene
Caption: Expression levels were calculated using the 2−∆∆ CT method. The following primers were used (**Table 1**)  Primer sequences used for quantitative RT-PCRNLRP3Caspase-1IL-18IL-1βFOXO3MyD88IRAK1TRAF6GAPDH

Paper: PMC5748820
